Gene lists read by software from the paper's tables and supplementary files (Rummagene). Names were converted to human gene symbols, whatever the organism studied; row order is not kept.

Genes (13): MT-ATP6 MT-ND6 MT-ND2 MT-ND4 MT-ND3 MT-ND1 MT-CYB MT-ATP8 MT-CO1 MT-CO3 MT-CO2 MT-ND5 MT-ND4L
Column: genes-16-00541.nxml-Table_3-Regions

Paper: PMC12111418
